Paper: PMC11904337
Source: Rummagene, which extracts columns of genes from supplementary tables. Genes are given as human symbols even where the study used another organism, and not in the table's order.

Column: Table1.xlsx-Ark1-DEGs_comparing_PsA_and_healthy_controls
Genes (287): ADO, AGA, AGO3, AIMP2, ALDH9A1, ALOX5AP, ANAPC1, ANAPC13, ANAPC15, AP1G1, APEX2, APMAP, APOOL, ARF4, ARL8B, ARMH3, ASF1A, ATP5PB, ATP6V1B2, ATXN10, ATXN7L1, B3GALT6, BACH2, BCAS2, BLTP1, BRWD1, BTG3, C2CD3, CCDC141, CCDC28A, CCR1, CDK4, CDK6, CEP120, CHCHD7, CHSY1, CISH, CLCN3, CLPTM1L, CLU, COMT, COPS7B, COQ10B, CRYBG1, CSRNP1, CTSO, CX3CR1, DAGLB, DCAF7, DDIT3, DIAPH2, DKC1, DNAJB1, DTHD1, DUSP7, DYNLL2, EDRF1, EID2, ELF2, ELMO2, EMC3, EOMES, ERLEC1, FAM50B, FANCF, FBXO11, FEM1C, FLYWCH2, FOSL2, FRAT2, GABARAPL1, GCA, GIMAP1, GIMAP4, GIMAP6, GLOD4, GLRX, GNPDA1, GPATCH8, GPR171, GRB10, GRK5, GSAP, GSE1, HAUS3, HDGF, HECA, HELZ, HNRNPA1L3, HNRNPAB, HNRNPF, IFFO2, IGLL5, IKBIP, IMP3, IRS2, ITPRIP, IWS1, JMY, JOSD1, KDM3A, KIAA1328, KIF5B, KLF3, KLHL15, LAPTM4A, LPAR6, LPXN, LRRC23, LRRC8B, LSM6, LYPLAL1, LYSMD2, MAGEH1, MALSU1, MALT1, MAPK1IP1L, MARK4, MCM3, MCM9, MED31, MESD, MGAT2, MLEC, MLLT1, MRFAP1L1, MRM3, MRPL18, MRPL34, MRPS18C, MRPS33, MYC, MYLIP, MYSM1, NAF1, NAXD, NBR1, NCAPD2, NCAPG2, NDUFS2, NEK7, NGRN, NIBAN2, NPTN, NR1D2, NR4A1, NR4A2, NSF, NUP133, OAT, ODF2L, OSER1, PABIR1, PAPSS1, PARP1, PARP6, PATJ, PDCD2L, PDCD6, PDE12, PDE4D, PDHB, PDZD8, PELI1, PEX11B, PHF3, PILRB, PIM3, PLEKHB2, PMAIP1, PNPO, PPA2, PPM1L, PPP1R15B, PPP1R2, PPP3R1, PRAG1, PRDM4, PRDX3, PRP4K, PTGER2, PTPRJ, PURA, PYCR2, R3HDM1, RAB27A, RALBP1, RALGDS, RBM12, RBM38, RC3H1, RDH11, REST, RGS1, RILPL1, RNF125, RNF139, RNF185, RPRD1B, RRAGA, RRM1, SCNM1, SELENOF, SEPHS2, SFT2D1, SH2D3C, SH3BP5, SLC15A4, SLC35A1, SLC37A1, SLC39A6, SLC9A6, SMARCC1, SMCO4, SNX1, SNX11, SNX20, SPCS2, SPTLC2, SRP54, SRP9, SRPRA, STEAP4, STIM1, STT3A, TARDBP, TBC1D2, TBCCD1, TBPL1, TCEAL8, TENT4B, TENT5A, THUMPD3, TINF2, TM2D2, TM9SF2, TMEM167B, TMEM184C, TMEM186, TMEM223, TMEM69, TNF, TNFRSF1A, TOPORS, TRAT1, TRIM27, TRMT6, TSPYL1, TSPYL2, TTBK2, TTN, TTPAL, TUBA1A, UBE2H, UNG, UNKL, USP10, USP19, USP22, USP48, VAC14, VAMP3, VEZT, VPS53, VPS72, VTI1A, WDR74, YOD1, ZBTB1, ZBTB10, ZBTB20, ZBTB21, ZBTB40, ZC3H6, ZDHHC7, ZFAND2A, ZFC3H1, ZMYM2, ZNF302, ZNF331, ZNF571, ZNF658, ZNF7, ZNF791, ZNF792, ZNF880, ZNG1E

Column: Table2.xlsx-Ark1-DEGs_comparing_PsA-only_and_healthy_controls
Genes (110): ABCD3, ARHGEF11, ATP6V1B2, BACH1, BTG3, C11orf68, CBX6, CD180, CD99L2, CDK5, CETN3, CHCHD7, CLPTM1L, COPB2, CRYBG1, CSRNP1, CX3CR1, CYB5R3, CYTH1, DDX6, DKC1, DNTTIP2, DYRK1B, ELMO2, EOMES, ERLEC1, FEM1C, FRAT2, GAPT, GCA, GIMAP1, GIMAP6, GMPPA, GSAP, H2AJ, HDAC7, HIF1A, HM13, HNRNPA1L3, IDH3B, IGLL5, JOSD1, KLHL15, LPCAT3, LPXN, LYPLAL1, LYRM7, MAFF, MALT1, MINDY1, MRPL41, MRPS12, MRPS18C, MVP, MYC, MYSM1, NAF1, NDUFS2, NECAP2, NFE2, NIBAN2, NSF, PDZD8, PELI1, PEX11B, PIM1, PMAIP1, PPM1L, PPP1R35, PRNP, PTPRJ, PYCR2, RAB35, RARA, RGS1, RRBP1, S1PR4, SEPHS2, SH3BP5, SH3BP5L, SIPA1, SLC16A3, SLC35A1, SND1, SNX1, SPSB3, STEAP4, TACC3, TARDBP, TBC1D2, TIPE2, TM9SF2, TMEM250, TNFRSF1A, TNFSF10, TNFSF8, TPRA1, TSPYL1, TTN, TWF2, TXLNA, UBALD1, USP19, VAMP3, VAV1, VPS72, ZBTB1, ZBTB10, ZC3H6, ZFAND2A

Column: Table3.xlsx-Ark1-DEGs_comparing_PsA_PsC_and_healthy_controls
Genes (289): ADA2, AIMP2, ALOX5AP, AMD1, APEX2, API5, AQP3, ARF4, ARL8B, ARMH3, ARRDC3, ARV1, ASF1A, ATP6V0B, ATP6V1B2, ATXN7L1, BACH1, BUD23, C2orf76, CARD6, CCDC141, CCPG1, CCR1, CCR6, CD83, CDK13, CEBPB, CETN3, CHST14, CISH, CLCN3, CLPTM1L, COPB2, CREBRF, CRYBG1, CRYL1, CSRNP1, CX3CR1, CYTH1, DAGLB, DCAF12, DCAF7, DDIT3, DDX10, DDX3Y, DDX6, DKC1, DNAJB1, DOLPP1, DTHD1, DUSP7, DYNLL2, EDRF1, ELF4, ELMO2, EOMES, EPSTI1, ERCC6L2, ERLIN1, FEM1C, FOSL2, FRAT2, G3BP2, GCA, GIMAP1, GIMAP6, GLRX, GNG7, GNPDA1, GPR171, GRAP2, H1-10, H1-2, H1-4, HACD3, HDIP1, HNRNPAB, HNRNPF, HSPA1A, HVCN1, IDI1, IER5, IFFO2, IFIH1, IFIT1, IFIT3, IFNGR1, IGLL5, IMP3, IRF2, IRS2, ITM2A, ITPKB, ITPRIP, IWS1, JKAMP, JMY, JOSD1, KIAA0040, KLF3, KLHL15, KLHL9, LAPTM4A, LFNG, LMNB1, LPP, LPXN, LRRC23, LRRC8B, LSM6, LYPLAL1, LYSMD2, MAFF, MANEA, MAP3K8, MAT2B, MCM3, MED31, MFSD1, MIB2, MPRIP, MRFAP1L1, MRPL18, MTRF1L, MYC, MYLIP, MYSM1, NAF1, NCAPG2, NDUFS2, NEDD1, NR4A2, NSF, NSMCE1, OAT, PABIR1, PANK2, PARP6, PARP9, PCNA, PDE4D, PDHB, PDZD8, PECAM1, PELI1, PER1, PEX11B, PHC1, PHF3, PILRB, PIM1, PLCB1, PLCL1, PMAIP1, PNPO, POLH, PPM1L, PPP1R2, PRAG1, PRDM4, PRDX3, PRKACB, PRKAR1A, PSMA4, PTS, RAB11FIP1, RAB27A, RAE1, RALGDS, RBM15, RBM33, RBM38, RBM4, RDH11, RGCC, RGS1, RGS3, RHBDD2, RINL, RNASEL, RNF125, RNF139, RNF169, RPS4Y1, RTKN2, RTN4, SAMD9, SBDS, SDAD1, SDR42E2, SELENOF, SELENOK, SEPHS2, SERPINB8, SERPINB9, SERTAD2, SERTAD3, SF3B3, SF3B4, SF3B5, SFT2D1, SH2D3C, SH3BP5L, SLC1A5, SLC39A6, SLC9A6, SLFN12L, SMAD7, SMCO4, SNRNP40, SNRPG, SNX1, SNX11, SOAT1, SP1, SPCS2, SPTLC2, SRGAP2B, SRP9, SRPRA, SRSF10, ST6GAL1, STARD7, STAT1, STEAP4, STIM1, TAGAP, TAP1, TARDBP, TBPL1, TCEAL8, TCP11L2, TENT5C, TFDP2, TIGD1, TINF2, TIPARP, TIPE2, TLR10, TM9SF2, TMEM184C, TMEM223, TMEM229B, TMEM9B, TNFAIP3, TNFSF14, TOP1, TOPORS, TRAPPC6B, TRAT1, TRIM14, TRIM21, TRIM27, TSEN34, TSPYL1, TSPYL2, TTBK2, TTC3, TUBA1A, TXNDC11, UBB, UFL1, UNG, USP10, USP22, VAC14, VAMP3, VPS53, VPS72, VTA1, VTI1A, YWHAG, ZBTB1, ZBTB10, ZBTB20, ZBTB43, ZDHHC7, ZEB1, ZFAND2A, ZMPSTE24, ZMYM2, ZNF101, ZNF138, ZNF331, ZNF394, ZNF571, ZNF880, ZNF90, ZXDB
